Paper: PMC12674329
Source: Rummagene, which extracts columns of genes from supplementary tables. Genes are given as human symbols even where the study used another organism, and not in the table's order.

Column: LABT_A_2331179_SM6216.xlsx-Sheet1-Table_S1
Genes (78): ACAT2, ACMSD, ACOD1, ALOX5, AOC1, ASPM, BRCA1, CCNA2, CDH17, CENPK, CEP78, CHAC1, CKAP2, COL25A1, CREM, DDO, FOS, FOXP1, FPGS, FST, FXYD2, G0S2, GRIA1, HAAO, HID1, IGLL1, IL4I1, INTS6L, ITPKA, JCHAIN, KIF14, KLF15, LAMA3, LIPC, LPIN1, LRRC58, LTC4S, MAL2, MCM2, MCM3, MCM4, MCM5, MIB2, MLKL, MMP23B, MYBPC3, NFKBIA, NIM1K, NSMF, OSBPL10, PAPLN, PAPSS2, PCK1, PDE4B, PDK4, PLP1, PPP1R1A, PSAT1, PSEN1, PTGDS, RACGAP1, RGS1, RGS2, RHOB, ROBO1, RRM2, SIDT1, SIK1, SMC2, SSTR1, STC2, STMN1, TNFRSF6B, TOP2A, TSC22D4, UHRF1, WNT11, XDH
